Source: Rummagene, which extracts columns of genes from supplementary tables. Genes are given as human symbols even where the study used another organism, and not in the table's order.

Genes (32): ARAF, EIF4G3, TFAM, CUL3, COMMD1, DYNLT1, WASHC5, SRSF11, PPP4R1, HOOK3, SHMT1, FASTKD2, KIFAP3, NUP62, PRORP, PLCG1, CCDC39, CCDC22, HSD17B7, HTT, ANO6, ATP6AP2, IQGAP3, ALDH1A1, MAP2K4, USP24, MBD3, CHTF18, PRIM2, COPS7B, NOA1, TBC1D15
Column: TOX-32-2379.nxml--Gene_name
Caption: to determine the protein changes between AuO‐treated A549 cells and their control cells. Total 27**1**  The overexpressed proteins in AuO‐treated A549 cells in comparison with the control cellsALDH1A1ANO6ARAFATP6AP2CCDC22CCDC39CHTF18COMMD1COPS7BCUL3DYNLT1EIF4G3FASTKD2HOOK3HSD17B7HTTIQGAP3KIAA0196KIFAP3MAP2K4MBD3MRPP3NOA1NUP62PLCG1PPP4R1PRIM2SHMT1SRSF11TBC1D15TFAMUSP24

Paper: PMC5655719
